Paper: PMC11188367
Source: Rummagene, which extracts columns of genes from supplementary tables. Genes are given as human symbols even where the study used another organism, and not in the table's order.

Column: fnins-18-1422912.nxml-Table_1-Gene
Genes (7): PFN1 VCP OPTN TARDBP SQSTM1 UBQLN2 FUS
